Paper: PMC3299910
Gene lists read by software from the paper's tables and supplementary files (Rummagene). Names were converted to human gene symbols, whatever the organism studied; row order is not kept.

Column: v1.xml-Table_4-Gene_Name
Genes (5): ADH4 XPC GAN PAX4 UGT1A1
